Gene lists read by software from the paper's tables and supplementary files (Rummagene). Names were converted to human gene symbols, whatever the organism studied; row order is not kept.

Genes (7): UBE2C, SUZ12, YBX1, EZH2, CIP2A, SQSTM1, CCN2
Column: fonc-10-01680.nxml--Gene_name
Caption: CTGF, KIAA1524, and YBX1, were matched with both CSC-related and oncoproteins (Figure 4B and **Table 2**)  Cancer stem cell-related and downregulated proteins by NEDD4 knockdown in MDA-MB-231SQSTM1SUZ12UBE2CEZH2CTGFKIAA1524YBX1

Genes (18): STAT3, UBE2C, NEDD4, SQSTM1, CD82, GSK3B, CDKN1A, CIP2A, EPHB2, SFN, DNMT1, AKAP12, GSTP1, YBX1, SUZ12, LIMD1, CCN2, PDCD4
Column: Data_Sheet_2.xlsx-supplementary_table_1-Unnamed_2
Caption: each gene was normalized to GAPDH. The sequences of the primers are shown in **Supplementary Table 1**  Click here for additional data file

Genes (316): BSDC1, TAGLN2, SERINC1, MAP4, PPM1F, CHD3, IPO11, CD55, TLN1, PDCD4, PCNA, CAPN1, GTSE1, BCAM, GDI1, LAMP2, PASK, IQGAP1, MCM5, ALCAM, MRPS11, CCDC88C, KIF20A, ALYREF, HSP90AA1, LRP1, MT-CO2, NUDCD2, PLCG1, MYLK, DNAJC13, SYAP1, KCTD21, SH3BGRL3, TSLIG2, HYOU1, LPAR1, FMNL1, MECP2, MROH1, DST, ACO1, CHID1, ALDH7A1, NNT, CENPE, SMAD3, SRP19, COG1, AGO2, RHBDF2, SAR1A, ARL8B, HSPA4L, ITGAV, PDXK, CAMK2G, PROCR, RCN2, ARL6IP5, CASC3, ERP29, HLA-B, CD9, PPA2, PDIA5, GSK3B, IST1, MED22, NIPSNAP3A, MOSPD2, LUZP1, CCDC88A, SP1, S100A6, CRTAP, PSMD9, MYH9, PTK7, B2M, MT1X, LDB1, NUDT3, NUMA1, TAP1, LAMTOR2, DNMT1, IQGAP2, BASP1, PDZD11, TPM4, GPATCH8, RALA, AFAP1L2, SGTA, RPRD2, NIF3L1, MCM4, PPIL2, ABL2, CAPG, VTI1A, SETX, FSTL1, HNRNPUL1, TMEM200B, AK1, DNM3, MTPN, PCM1, FTL, TGM2, CBX5, PAK4, UQCRC1, MAP7, MILR1, GATD1, TNS3, CAVIN2, S100A2, ACAD8, MOGS, MAP1B, NDFIP2, SLC22A4, TNFRSF10D, PLOD1, INTS13, TMSB4X, ZFYVE1, MT1F, POLR3B, MRPL2, CD47, DPYSL2, DSP, CD46, SEC22B, TAX1BP1, PLD3, PRC1, ZNF592, IDH2, SCAMP4, PLAU, RAD50, RBM7, IKBKG, TRAPPC10, LGALS3, SSRP1, LEMD3, MICAL2, YWHAH, GSTP1, IFIT5, KANK2, BCL2L13, KIF3A, NR2F2, UBE2E3, DHTKD1, GLO1, HSD17B11, LDAF1, MMP14, TMEM184B, ARMCX2, WFS1, HADHA, KPNA4, SLC25A24, PPIA, ATP1B1, RETREG3, POGLUT3, TUBA1C, HMOX1, PCNT, RAB29, TAGLN, PRDX2, ANXA6, POP4, NDUFA8, CMPK1, POLD1, FMNL3, YY1, ZSWIM8, TUBB, EPM2AIP1, DAGLB, TSPAN6, TMEM165, HLA-G, CKB, XXYLT1, KIFBP, RPRD1B, GALNT10, FAM241A, ALDH9A1, CMC1, KCTD5, NPTN, TRAFD1, TMF1, ITGB5, SDHB, RHOC, CIRBP, C1orf21, ALDH1A3, DEF6, HMGA1, DLG1, MYL6, FNBP1, SPTLC1, ACYP1, MCM3, ACSF2, ABHD14B, STAT3, UGP2, CALD1, MYO9B, MNS1, ENO2, CORO2B, TCAF1, CD82, LIMD1, SMG8, MCM6, MARCKSL1, UTP20, LGMN, DDAH2, ANO10, SFN, PHLDA1, LSM14A, PKM, MRPS28, MCTP1, FKBP2, ORAI1, TK2, RAB8B, BTBD10, EPPK1, PTBP3, SAR1B, AKAP12, RMDN1, TP53RK, SH3GLB1, SYNM, PTMS, MCM2, SH3BGRL, CLPX, SEC16A, CDKN1A, HSPB1, LAPTM4A, PDLIM5, CSNK1E, PLEKHA6, NALCN, HMGB2, PEBP1, CLIC4, RAB5B, ATRX, PTPN23, GNB1, ARL3, SPC25, CYB5B, EPHB2, NAV1, SAMD9, TNRC6A, PDLIM4, USP15, UBTF, PRKAR1A, OSBP, NRP1, STMN1, LMNB2, GOLGA4, FHOD3, SSBP3, MYOF, PNPLA6, CCDC110, PRDX5, MRC2, TECR, SORT1, MYO1E, CDK6, BCAP31, MOV10, RBM12B, GOPC, SCAF4, LIMCH1, WDR83OS, PYGB, PAIP2
Column: Data_Sheet_2.xlsx-supplementary_table_2-Unnamed_6
Caption: each gene was normalized to GAPDH. The sequences of the primers are shown in **Supplementary Table 1**  Click here for additional data file

Genes (246): PYCR2, ELP1, STOM, SERPINB2, CDC42EP2, DICER1, RFC3, RPL23, CANX, BUB1B, CWC15, IRGQ, HTATIP2, FERMT2, NDUFA10, SAMM50, NHLRC2, RPL36, DDX56, MTREX, SCO1, LYRM1, NT5E, DHX16, GRSF1, CHTOP, DKK1, ANKRD1, PABPC4, FYTTD1, CDV3, SNU13, ARFIP2, RRM1, SDAD1, TENM3, ATP6V1E1, NAV3, ANXA1, AAMP, CHORDC1, CTNNAL1, GLA, SRPRA, BAZ2A, TMX1, SRM, FAU, PAPOLG, SSNA1, SF1, NUP54, PTX3, ACOT8, IER3IP1, KIAA1143, IFRD1, UBE2C, TRAPPC4, POLR2L, NOL9, DCUN1D3, PPAN, ATP6V1B2, TM9SF4, SUZ12, ARHGAP5, RAB23, RABGGTB, SNX9, CCT3, TMCO1, ILKAP, NUP35, RTRAF, GALC, ARID3A, GNB4, TIMM9, GON7, CIP2A, SNRPA1, ATP1B3, GPATCH4, ATP6V1C1, HIF1AN, ZBTB11, CHCHD3, HMGN1, RPL15, FAM120B, PARD6B, PYCR3, IMPDH2, TRPC1, BMP2K, ATP6V1D, UBE2D2, PAICS, CSNK2B, MET, F3, IMMT, TRAPPC6B, CYP1B1, TXNL4A, DIMT1, ANP32E, PLEK2, RBM15, EOGT, MARCKS, GNL3L, UTP3, DDX54, CNN2, ZPR1, PATL1, CCN2, HAUS4, ARPC5, NOSIP, LZIC, GNPNAT1, GMPPA, GRWD1, GOLPH3, BMS1, RPF1, CARNMT1, PDCD6IP, KNL1, ATG3, BCL10, SNX5, HEATR6, UBE2I, GLS, ELL, SUMO2, UTP25, GTF2A1, NUCKS1, PPIL4, CDC6, RTF2, AHR, TMED5, TPT1, TFRC, PEAR1, DDX47, SQSTM1, ZFP36L1, DDX52, FABP1, SFXN3, MRPS31, EIF4A1, NOM1, SMAD5, MBNL1, ABRAXAS2, SAMHD1, GLG1, C1orf174, TUT1, SNX17, ZC3H18, YBX1, ATP6V1A, SKA3, SPAG1, EZH2, NLE1, CD320, ROR1, NOC4L, NOL7, TCP1, MICALL1, MICOS10, KMT2C, FMR1, RPL32, SHMT1, RIF1, SLC35A4, PIP4K2A, EED, DNAJC16, TANC1, ATP6V1H, CDC20, TOMM7, PLPBP, NEDD4, MID1, SGMS1, HNRNPLL, IL1A, TRA2A, MORF4L2, MTOR, SMIM7, SH3KBP1, UGCG, G3BP1, SLAIN1, LAS1L, C8B, AMD1, PSMA7, VMA21, NAF1, SSU72, RNASEH2B, UBE4A, AASDHPPT, UBE2G2, PDLIM2, WDFY3, BCLAF1, DCP2, CCT6A, CAPN15, ASL, NUP58, TMEM33, MTMR9, OCIAD1, TRIR, SLC35F2, SNX2, NRDE2, SAMD4A, PGRMC1, CSTF2T, SLC6A6, DNAJB14, TXNDC9, XPO7, MAP3K20, C6, RPL27A, TAF8
Column: Data_Sheet_2.xlsx-supplementary_table_3-Unnamed_6
Caption: each gene was normalized to GAPDH. The sequences of the primers are shown in **Supplementary Table 1**  Click here for additional data file

Paper: PMC7509455
